Source: Rummagene, which extracts columns of genes from supplementary tables. Genes are given as human symbols even where the study used another organism, and not in the table's order.

Genes (9): ZNF799, GFI1, MYO7B, UBE2S, PEAK3, TBCEL, ZNF253, CHN1, FIGNL2
Column: mmc3.docx-0-Reference_Gene

Paper: PMC12361987
